Paper: PMC9222441
Source: Rummagene, which extracts columns of genes from supplementary tables. Genes are given as human symbols even where the study used another organism, and not in the table's order.

Column: genes-13-01051.nxml--Ensembl_ID
Caption: 33 of them were predicted to have a NFIC-binding motif in SEA motif analysis (**Table 3**)  Predicted genes with the NFIC-binding motifSLC19A2LEFTY1BPIFB3ECEL1TRIM42KRT80REC114MPP3NXNL1ABCC12CLEC5ATNFRSF11BEIF4E1BREM2LAD1NPAS4KCNE4EDN2ABCC3MYRFLAGXTTSPAN1MAFFHOPXSPATA9DMRTB1SLC6A20SPHK1TMPRSS4FOSBSEL1L2DRD4ABRA
Genes (46): AKT2 ALOX15 ATF4 BTN3A1 C6 CADM2 CIDEA CRLF3 CRYAB CSRNP1 CTH CYP2F1 DDX5 DGAT2 EPDR1 EPS15L1 ERBB3 FOSB GARIN1A GLP1R GPC3 IFRD1 IL24 IL33 ITIH5 KRTAP3-1 MAFF METTL9 NDUFB1 NLRX1 NOP16 NR4A2 PGBD1 PXYLP1 RCAN1 RD3 SEPTIN3 SETD6 SIK1 STC2 TMEM183A UBE3A USP31 USP47 ZNF10 ZNF700
